Paper: PMC10228081
Gene lists read by software from the paper's tables and supplementary files (Rummagene). Names were converted to human gene symbols, whatever the organism studied; row order is not kept.

Column: 13058_2023_1662_MOESM8_ESM.xlsx-Sheet1-Unnamed_1
Caption: oncogene and tumor suppressor gene PCR array. We analyzed and compared the expression of **8**  Additional file 8. Data file S1: PCR array plate layout
Genes (81): ABL1, ATM, BAX, BCL2L1, BCR, BRCA1, BRCA2, CASP8, CCND1, CDH1, CDK4, CDKN1A, CDKN2A, CDKN2B, CDKN3, CTNNB1, E2F1, EGF, ELK1, ERBB2, ESR1, ETS1, FHIT, FOS, FOXD3, HGF, HIC1, HK1, HK2, HK3, HRAS, IGF2R, JAK2, JUN, JUNB, JUND, KIT, KITLG, KRAS, MCL1, MDM2, MEN1, MET, MGMT, MLH1, MOS, MYB, MYC, MYCN, NF1, NF2, NRAS, PIK3C2A, PIK3CA, PML, PRKCA, RAF1, RARA, RASSF1, RB1, REL, RET, ROS1, RUNX1, RUNX3, S100A4, SERPINB5, SLC25A16, SMAD4, SRC, STAT3, STK11, TGFB1, TNF, TP53, TP73, TSC1, VHL, WWOX, XRCC1, ZHX2
